Paper: PMC7326781
Gene lists read by software from the paper's tables and supplementary files (Rummagene). Names were converted to human gene symbols, whatever the organism studied; row order is not kept.

Column: fbioe-08-00692.nxml--Gene_knockout
Caption: can serve as a replacement to the diseased tissue. Some examples are summarized in **Table 2**  CRISPR Cas9 examples to rescue genesCFTRDKC1HEXBCNTNAP2IFT140RPGRLIS1, YWHAE (14.3.3e)TP53
Genes (13): AXL, CDH8, CLN3, DGAT1, GLB1, LRRK2, MAPT, PAFAH1B1, PODXL, PTEN, RS1, STAT3, TP53

Column: fbioe-08-00692.nxml--Gene_rescued
Caption: can serve as a replacement to the diseased tissue. Some examples are summarized in **Table 2**  CRISPR Cas9 examples to rescue genesCFTRDKC1HEXBCNTNAP2IFT140RPGRLIS1, YWHAE (14.3.3e)TP53
Genes (7): CFTR, CNTNAP2, DKC1, HEXB, IFT140, RPGR, TP53
